Paper: PMC11036108
Gene lists read by software from the paper's tables and supplementary files (Rummagene). Names were converted to human gene symbols, whatever the organism studied; row order is not kept.

Column: uxae007_suppl_supplementary_figures_s1-s6_tables_s1.docx-0-Antibodies
Genes (20): KLRK1, CD14, CD83, KLRC2, CD70, THBD, CD8A, CD27, CD226, NCR3, NCAM1, CD40LG, CD274, SIGLEC1, PTPRC, KLRC1, CD80, CD69, CD4, CD86
